Source: Rummagene, which extracts columns of genes from supplementary tables. Genes are given as human symbols even where the study used another organism, and not in the table's order.

Genes (5): FAU, RPS16, RPS19, RPS28, RPS29
Column: 41467_2023_Article_38849.pdf-15-Unnamed_7

Paper: PMC10264405
